Paper: PMC11668886
Gene lists read by software from the paper's tables and supplementary files (Rummagene). Names were converted to human gene symbols, whatever the organism studied; row order is not kept.

Column: 42003_2024_Article_7400.nxml-Table_2-Gene
Genes (13): ACTB, DKC1, EGFR, GAPDH, HLA-C, LPL, MYC, NT5E, PTEN, TERT, TP53, TP53I3, TP53RK

Column: 42003_2024_7400_MOESM4_ESM.xlsx-Supplementary_Figure_3b-Unnamed_0
Genes (8): DKC1, EGFR, MYC, PTEN, TERT, TP53, TP53I3, TP53RK
